Paper: PMC6781497
Source: Rummagene, which extracts columns of genes from supplementary tables. Genes are given as human symbols even where the study used another organism, and not in the table's order.

Column: ol-18-05-5163.nxml--Target_gene
Caption: STITCH tools were used to identify the target genes of ATO. As shown in **Table I**  Target genes (n=19) of arsenic trioxide identified using DrugBank 5.0 and STITCHIKBKBTXNRD1JUNCCND1MAPK3MAPK1AKT1CDKN1APMLHDAC1RARAESR1CDKN2AABCC1SP1DNMT3BDNMT1HSPA4ABCB1
Genes (19): ABCB1 ABCC1 AKT1 CCND1 CDKN1A CDKN2A DNMT1 DNMT3B ESR1 HDAC1 HSPA4 IKBKB JUN MAPK1 MAPK3 PML RARA SP1 TXNRD1
